Paper: PMC11699792
Gene lists read by software from the paper's tables and supplementary files (Rummagene). Names were converted to human gene symbols, whatever the organism studied; row order is not kept.

Column: 11658_2024_660_MOESM1_ESM.docx-2-Gene_name
Genes (413): FSTL3, HHAT, PLPP4, GPAM, PDGFA, CILP, INHBA, PSAPL1, CSRNP1, TMEM51, PI16, CSF1R, LANCL2, PLOD2, FRMPD3, OR2F1, TGM2, HEYL, AFAP1L1, WNK4, FIBIN, COL8A2, DUSP2, YRDC, GLIPR2, HAS1, WNT7B, PSD4, PKNOX2, ANXA8L1, IL6, CYS1, ENC1, COL4A2, PCDH10, SLC22A3, TBX3, GDNF, KMO, NRIP3, TM6SF1, IER3, LPAR5, COL4A4, PKP1, PRICKLE1, SLC29A1, DNER, DNAJB13, MYOM3, FN1, IL11, COL5A1, DACT1, BHLHE40, S1PR5, KRT18, SPECC1, ADAM19, FRMD6, OSCAR, DPT, OPCML, NPPB, SERTAD4, PRICKLE2, SLC17A9, OR5P2, RHOB, C3orf80, OLR1, PADI1, FOSB, RBM24, EGR1, PDZD2, CAPNS2, FAP, KRT34, PARM1, CNN1, ARL4A, CILP2, HIC1, TENM3, ATP2A3, CLDN14, ACHE, PLEK2, DCLK3, CCNJL, GDF6, NPTX1, IL21R, FOXF2, ULBP2, EFHD1, NT5DC2, SYDE2, NPR3, DCHS2, P2RY6, ACTBL2, IGFBPL1, PGM2L1, SORCS2, TYR, SLC1A3, NECTIN4, PRDM1, MFAP3L, ADAMTS4, DSG2, CHST6, KCNMB1, PPP1R14C, UCP2, PLCB4, C5orf46, FNDC1, BHLHA15, GPRIN2, ABLIM3, ANOS1, LTBP2, HYI, PRPS1, HTR2A, CLEC18C, TPM1, KRT79, CSMD2, FPR3, DMRTA1, COL7A1, KRT4, ANKRD1, KISS1, SLC2A1, CDH4, SLC13A5, STK38L, SULT1B1, NKAIN4, SIK1, SYT8, PODNL1, ANXA8, SLC22A31, POU2F2, PDPN, TENM4, PDGFB, SLC38A5, ADARB2, KANK4, KIRREL3, JPH2, DGKI, LTBP4, EMB, RFLNB, SOX4, ZPLD1, FOXS1, ARK2C, KCNG1, ALPK3, TNS1, SERPINA9, ATP10A, HBEGF, SLC46A3, CRTAC1, LIMK2, C2CD3, ZSWIM4, ACTA2, HSPA13, SCX, RASSF7, EGR2, GRIA3, CLEC18A, TMEM100, CTHRC1, CALB2, SYNE1, PTPRB, AGTR1, VSTM2L, SEMA7A, MATN3, CD70, TNFSF9, DYSF, DNM1, ERVMER34-1, AMIGO2, PPME1, DCSTAMP, EPGN, MSMO1, FHOD3, POSTN, CLEC18B, KRT17, RASL12, PRR5L, HS3ST3A1, ALOX5AP, QPCT, USP43, CCNA1, NKX2-6, GJA5, HDGFL3, SERPINE1, CHST11, XYLT1, ZNF281, MYORG, COL4A1, TRIM62, TIPARP, DSP, ADAMTS16, LAPTM5, GAS7, APCDD1L, PTGS2, TNFRSF10D, ATP4A, SPNS3, ADAM12, WNT5B, SYT16, KDR, NPY1R, PABPC4L, PDCD1LG2, PLD5, KEL, DNAJB9, MEX3B, TIMP3, PDGFC, PNP, BMP6, CES1, KCNMB4, TGFB1, CCIN, BDNF, SLC30A2, IGFBP3, DUSP26, SYNDIG1, KIF26B, KCNJ6, SERPINE2, COMP, SAA2, XRCC4, ISLR2, VDR, MBOAT2, MCAM, IVNS1ABP, PLXDC2, DCLK2, TECTB, KRT81, BCL11A, PTPRR, IFFO2, SDC1, CSRP2, COL20A1, ZNF474, NRP2, FBXO32, TSPAN13, SRPX2, SLC19A2, WSB2, RBP1, PTPRN, NUAK1, RAB3B, CD274, PCED1B, CGB5, NOX4, TNFRSF9, MARCHF4, IGF1, PTHLH, PMEPA1, EXTL1, CAPN13, MICAL2, BMP2, IGFBP5, TNFRSF11A, MYOCD, MLLT11, PLXDC1, EGF, CTAGE1, USP46, IKZF3, ST6GAL2, BIRC7, PKP2, MAMDC2, SPINK1, CACNA1H, TCF4, LGALS9C, NALCN, LAMC2, TIAM1, MYLK2, NOL4L, TMPRSS3, PLAUR, P2RY14, PTPRE, SCN9A, TGFBI, CRLF1, PPP1R14A, PXDC1, ADAMTS6, FPR1, LINGO3, MTUS2, NXPH3, P4HA3, SMAD7, MMP16, TENM2, TFPI2, STRA6, ARTN, SNAI1, FGD2, SHC3, LRRC15, CGB2, MYO7B, ODAPH, LIF, TPSG1, CLSTN2, GBX2, TEK, TYRP1, SGK1, PGA3, KIAA0040, NCF2, TSPAN2, CCDC85A, CSRP1, DRP2, SCGB3A2, ELF3, SCD, SKIL, ATP2B3, PLXNA4, ASB18, PCDH1, NPY4R2, PDE4C, SOX11, NPY4R, SLC15A1, LIPG, LDLRAD4, CNTN1, HOXB9, NIPAL4, CELSR1, MYH10, MUC7, SH3PXD2A, AFAP1L2, PGF, VCAN, FIBCD1, PTGS1, DCBLD1, DOC2B, MDFI, CDH2, DYNC1I1, SLC5A5, GDF10, TMPO, HTR1D, MYCL, AMTN, CTPS1, SUSD4, NFATC2, CDKN2B, LGMN, HAPLN1, P2RX1, WNT5A
